Paper: PMC10147615
Source: Rummagene, which extracts columns of genes from supplementary tables. Genes are given as human symbols even where the study used another organism, and not in the table's order.

Column: 41416_2023_2216_MOESM1_ESM.docx-2-Antibody
Caption: 80% of T-ALL patients express PSPH mRNA levels that are at least fourfold higher [**1**]  Supplementary figures and data tables
Genes (6): PECAM1, PHGDH, PSAT1, PSPH, SHMT1, SHMT2
